Paper: PMC7920286
Gene lists read by software from the paper's tables and supplementary files (Rummagene). Names were converted to human gene symbols, whatever the organism studied; row order is not kept.

Column: jcm-10-00793.nxml--Gene_Name
Caption: search of these proteins identified 10 proteins previously reported to participate in glomerular diseases (**Table 2**)  Candidate antigensACTR3ENO1PARVAANXA2EZRBSGMSNMYH9ATP6V1B2HSPD1
Genes (10): HSPD1, BSG, PARVA, ATP6V1B2, ACTR3, EZR, ANXA2, MSN, MYH9, ENO1
